Source: Rummagene, which extracts columns of genes from supplementary tables. Genes are given as human symbols even where the study used another organism, and not in the table's order.

Genes (5): SLC2A1, SLC23A2, POU5F1, NANOG, NES
Column: antioxidants-14-01376.nxml-Table_1-Gene

Genes (8): COL1A1, GAPDH, CAT, GPX1, SOD1, HIF1A, PPARGC1A, ALPL
Column: antioxidants-14-01376.nxml-Table_2-Gene

Paper: PMC12649493
